Paper: PMC7423163
Gene lists read by software from the paper's tables and supplementary files (Rummagene). Names were converted to human gene symbols, whatever the organism studied; row order is not kept.

Column: v1.xml-Table_2-Gene
Genes (9): AIMP1, ATP1A3, CDKL5, GABRA1, GABRB1, ITPA, KARS1, PIGA, WWOX
